Gene lists read by software from the paper's tables and supplementary files (Rummagene). Names were converted to human gene symbols, whatever the organism studied; row order is not kept.

Genes (7): C1QBP CD164 COX7C RAVER1 RPL39 RPS24 ZNG1E
Column: 4046.nxml--Unnamed_0
Caption: any of the protein tags altered the relationship between cell and the nucleus shapes (**Table 2**)  Statistical relationship between cell and nuclear shape for H1299 cellsTagged proteinCD164C1QBPCBWD5RPS24RAVER1RPL39COX7C

Paper: PMC4710235
